Paper: PMC9695754
Source: Rummagene, which extracts columns of genes from supplementary tables. Genes are given as human symbols even where the study used another organism, and not in the table's order.

Column: ijms-23-14398.nxml--Genes
Caption: **Table 2**  Identified markers and their evidenceC6orf132CALB1CLDN4DDR1DMKNEHFETV1EYA4FMN2IFITM1ITGB4JAM3JUPKLK8KRT14KRT16LY6KLYPD3MPZL2NECTIN4PI3PKP3PPP1R13LPRSS8PTK2BRHODS100A14S100A7SH2D3ASLPISPRY2SYNE1SYTL1TBX2TMEM265TP63ZEB2
Genes (37): C6orf132, CALB1, CLDN4, DDR1, DMKN, EHF, ETV1, EYA4, FMN2, IFITM1, ITGB4, JAM3, JUP, KLK8, KRT14, KRT16, LY6K, LYPD3, MPZL2, NECTIN4, PI3, PKP3, PPP1R13L, PRSS8, PTK2B, RHOD, S100A14, S100A7, SH2D3A, SLPI, SPRY2, SYNE1, SYTL1, TBX2, TMEM265, TP63, ZEB2
